Gene lists read by software from the paper's tables and supplementary files (Rummagene). Names were converted to human gene symbols, whatever the organism studied; row order is not kept.

Genes (116): SCHIP1, P2RY6, ASPH, UCP3, RPS26, RABGAP1L, GIGYF2, HOXB6, BEX3, MNMIP1, SNX24, SORD, FERMT2, PXN, MLEC, RSF1, OSM, RABL6, POLR1G, RASAL1, PARP14, TTC3, ROCK2, APPL1, HERC2, TNFSF9, PIM1, TMEM86A, SPOCD1, PA2G4, RNF213, STX11, RALBP1, CCSAP, EZR, YPEL2, HSD3B1, DAZAP1, CRAT, MIB1, CCDC50, TRIM63, ZFX, SMARCC1, ZDHHC11, GAPVD1, NUDT15, CASP6, ZRANB2, RGPD5, ZC2HC1A, TBC1D3, PHF2, ABI2, PLEKHM1, NBPF11, CSPP1, ZCCHC17, IAPP, EXOC5, MAPKBP1, BLTP1, DAAM2, HDGF, SUPT16H, RIN1, ITSN1, GPATCH2L, SYT15, CDCA7L, WHAMM, MPL, RPL36, SDCCAG8, INTS6L, ZRANB1, LIAS, TPM1, WDR82, MGMT, KAT2B, HSP90B1, DPYS, PALS1, METTL16, SOCS1, RANBP2, DCAF7, NBPF3, CXCR2, VEGFA, UGGT2, ORC5, CCL2, STX2, TPGS2, SLC35E3, PIP4K2A, KCNE5, CD1D, KDM4A, RSAD1, SET, PI4KB, TMEM51, PCM1, ARMC7, SNX5, DHCR24, KY, HSP90AA1, TRAPPC2L, PINX1, REXO4, KCNJ4, PDS5B
Column: cb200311s_si_002.xls-SL-1-Regulated_Genes_SL1-Unnamed_2; cb200311s_si_002.xls-SL-1-Regulated_Genes_SLA-Unnamed_2
Caption: cb200311s_si_002.xls

Genes (534): HSD17B12, FGR, SLU7, MPPED2, ANKFY1, SYT15, FZD4, GEM, VASP, GPR155, KCNMB1, PRKAB2, ZHX3, TNFSF15, BTBD3, SNU13, SMARCC1, LRG1, PMEPA1, TMEM64, ALDH4A1, ASAP1, HHEX, NBPF3, LIAS, RHOF, TASOR, LRP4, F11R, CDH12, MLEC, UPF1, CDH23, RSAD1, APOL6, RGS16, RALBP1, APPL1, RRP15, CXCR2, BAG3, NUDT6, DAZAP1, PA2G4, DPYS, ETS2, SPAG9, CDKN1A, ZDHHC11, JADE2, CD1D, VEGFA, MMP19, IPPK, FEM1B, FBXW7, NABP1, HSPB7, RRN3, ARFIP1, PINX1, TP53TG3, SNX24, BOLA2, REXO4, RABL6, NBPF15, RIN1, GPR137B, ANKRD22, TM4SF1, NUDT15, SLC19A3, PUS1, ANTKMT, COL22A1, NUDT14, ATP5F1A, XKR3, HRH4, PALS1, ALG13, NUDT18, F3, MON1A, EGR4, MMP1, SLCO4A1, CCDC186, ACTN2, TFB1M, CD84, GTF2F2, UGGT1, KY, STRIP2, DOK2, MRPL17, SLC38A6, HMGN1, SERTAD2, DCAF7, QPCT, BLTP1, DOCK5, RNF114, EZR, DEGS1, KLHDC8B, PRSS23, PCSK1, MIB1, SLC7A11, ADM, STK4, HOMER1, ROCK2, RINT1, USP13, DICER1, ARID3B, BCL2, PTPRO, CDAN1, RPL36, YBX1, MGMT, RPF2, SLAMF1, SH3BP5, YPEL2, ZBTB1, WWC3, RIPK2, CDCA7, HSD3B1, RPS26, P2RY6, IL10RA, MLLT10, PSMD1, HBD, SPINK1, SP100, KRT14, LEAP2, TBX21, MYO1E, OTULINL, RELB, OR7G3, TTC3, LRTM1, NDUFV1, TRAPPC2L, TMEM74B, MAPKAPK2, MTPN, CTH, ADAM22, PPP1R14A, PPP1R3D, CCND2, ZRANB1, WDR82, SNX5, MYBPH, PRPF38A, SORD, ENTHD1, ZNF155, PITPNA, C9orf57, CLK3, DLC1, HAMP, SPOCD1, NFKBID, PTAFR, ASB13, KLHDC4, DUSP4, ELF4, DAAM2, MPL, JADE1, PPRC1, MTA3, INTS6L, DDO, LAT, ALDH5A1, EXOC5, RALGAPA2, KANSL1, RASSF5, KCNJ4, FHL2, TSPOAP1, RAB7B, RRAD, HMOX1, PAX8, PPP1R9B, ZWILCH, NR4A1, BCAT1, CEMIP, HAPLN3, DNAJB5, PTGES2, SCHIP1, TMEM86A, MAPKBP1, PDE4DIP, CIC, TRIM63, BICD1, MTFP1, SLC25A25, IL36B, ID3, ATG4B, FGF18, ERRFI1, DHCR24, ZC2HC1A, USP54, PARN, B3GNT5, ITGA7, DCTPP1, PRIM1, MRGPRF, AP1G1, NAIF1, PARP14, HELB, DNAJC8, RNF213, BAX, ZNF395, SOX17, NIPA1, B3GALT5, IER5L, UCP3, ZNF438, CRH, ITGB1, MYO19, PHF8, MUS81, SLC25A32, RGCC, CEP72, RP2, ZRANB2, CCL2, ABI2, KAT2B, KDM4A, METTL16, GAPVD1, TMEM97, HAUS8, DDX43, APCDD1, YWHAG, MAD2L1, FFAR4, GLS, AFF4, KLRK1, CSRNP1, MAD2L2, CSPP1, NAA30, HOXB6, SPRED2, SPINK6, TSKU, AMD1, KCNE5, COMMD1, IL4R, ITPR3, SLC2A1, CBLB, MXD4, CDH20, PHACTR1, RANBP3, TPM4, PDK4, CEP164, CCDC17, HK2, MYADM, MNMIP1, RHBDF2, SNRPB2, PROSER2, UPP1, PHF2, PDXP, TBC1D3, RAPH1, HSP90AA1, AIDA, OGA, BPNT1, PLEKHA4, BAIAP2, OSGEPL1, CHSY1, CDCA7L, NUMB, ABT1, CLN8, PCM1, DLGAP4, CCDC50, BEST3, LMO4, SARNP, KNL1, PPP1R11, ITSN1, PLEKHM1, STX11, KLHDC3, TMPRSS5, SCG5, STX2, SLC2A14, SORBS1, MET, MIA2, MGRN1, MTERF2, RFLNB, ZMYM6, S1PR5, GREM1, PDHB, RDH5, ADAM8, RFX6, EPDR1, CDCA2, MAP2K3, GOLGA6B, HNRNPA3, TOR1AIP1, PNKD, GTF2H2, BEX3, SMYD4, ASPH, FOSL2, KDM5B, NSD3, MTF1, ZSCAN5A, NANOS1, STN1, RAB42, SCARF1, ATP6V0D2, AP4S1, PI4KB, CCL3L3, TRIB1, CASP6, SOCS1, SET, MRPS26, CD109, RABGEF1, PLAGL2, CCL7, PIGA, OGFRL1, SCAMP1, ORC5, KANK2, AURKAIP1, ZNF48, CHERP, CHST15, TTC23, TPM1, HSP90B1, ARFGAP3, WIZ, AFTPH, INHBA, COLEC12, SLAIN2, PGM2L1, RANBP2, RABGAP1L, GPRC5C, COQ8A, BRD3, DPYSL3, PPARD, MIMS1, PDS5B, SPEG, HNRNPH1, ELL2, DTNBP1, XXYLT1, SLC35E3, CCSAP, ATP2A2, GTF2A1, EFNA1, TMEM217, PCGF1, TBC1D8, AKR1D1, WNT5B, WNT1, PIP4K2A, GON4L, TRPV1, EXTL3, FARP1, TPGS2, BCL2A1, RYR3, RGPD5, KIF3B, FNDC5, GRAP, HDGF, PILRB, KIF21A, ZNF274, ELL, RASAL1, PIM1, WHAMM, TLNRD1, NBPF11, PTPRN, EMP1, ZFX, PRKAG2, CRAT, CPT1A, PXN, NEDD4L, GUK1, GFOD1, YAF2, DAOA, HBEGF, TARS1, NAB1, MBOAT7, SUPT16H, RIOK3, FERMT2, ZNF697, RUBCNL, RSF1, ASB2, CCL4, CCRL2, ARMC7, KRT1, CSF1, RAB32, IFNLR1, TREX1, KPNB1, DNAJA4, ZCCHC17, OSM, NFAT5, HERC2, FUT7, ZNF507, TMCC1, CXXC5, BBX, ZMYM3, SDCCAG8, FEZ2, MACF1, COL4A2, TNFSF9, LRRC32, NEURL3, AKTIP, RASD1, SMOX, RABEP1, POLR1G, ORC6, PIM3, BEST1, IER3IP1, DPY19L2, TLR4, PNISR, USP15, PAG1, LTO1, SMAD3, NAV1, GPATCH2L, CLDN12, SAC3D1, FOXC1, TMEM51, DDX23, UGGT2, TPRG1, TRAM1L1, IAPP, FLT1, LIMK2, KIZ, UVSSA, PIGR, TNS3, GIGYF2, THBS2, CA2
Column: cb200311s_si_002.xls-SL-1_Significant_Genes-Unnamed_2
Caption: cb200311s_si_002.xls

Genes (273): ATP6V1G3, RSAD1, RANBP2, CFAP47, KITLG, HMGA1, SYT15, ZNF560, P2RY6, XIAP, IL5RA, ZCCHC7, ZRANB2, RALB, BLTP1, STX6, THRAP3, CGRRF1, MACROD2, RBM24, NSF, RASAL1, CEP63, DDX24, PSD2, VEGFA, DIDO1, LAMA3, SCAF11, WNT7B, ABI2, MYO1B, MRPL12, PI4KB, INTS6L, TAF9B, IL1RAPL2, NPPA, PXN, EDEM1, ANKRD11, CD1D, SETD2, METTL16, KDM4A, FRRS1L, NLRP9, HSP90B1, GOLGA8B, TNFSF9, OSR2, PPP1R12A, FCRL1, KIAA0319L, RBM22, RALBP1, NPEPL1, PPM1K, KCND2, GPATCH11, FMR1, TMEM243, ABHD14B, ZDHHC11, HSP90AB1, ANP32D, GPATCH2L, ITIH5, TTC3, SRSF4, IRF8, RSRC1, PHF8, PDGFC, SLC35E3, TACC1, RABGAP1L, BEX3, PDE11A, MIB1, RPL36, SEC63, PLEKHM1, ANP32B, MAPKBP1, PIM1, CSPP1, H4C1, RAB11FIP2, SOCS1, CCNL1, CCL2, CDCA7L, ZC2HC1A, UCP3, PTMA, KCTD9, ZFX, SUPT16H, FBXO38, SRRM1, HRH1, PINX1, TMEM51, SLC5A3, GGNBP2, CRCP, PHF2, TMCO6, FKBP5, ZNF624, SLC25A5, PARP14, HERC2, TSLIG3A, CDK19, ADAMTSL5, HSP90AA1, ZRANB1, DAAM2, KMT2C, PPP2R3C, ICE2, MED13, GNB1, ZCCHC17, RPL21, PDZD8, HS6ST1, SF3B1, PDIA3, DDAH1, STX2, APPL1, CYP2C19, TPM1, NBPF3, ASPH, WDR83, THAP6, GIGYF2, DNAJC19, VMP1, BOD1L1, RABL6, RFC1, WHAMM, BTN2A2, DAZAP1, MAZ, JUN, AKAP13, PXK, PIP4K2A, HDGF, DDX42, P3H2, PA2G4, PTPRE, NUDT15, FERMT2, CEP97, EIF2A, PFDN1, ZFP36L2, EXOC5, PAPOLG, CCDC88A, PCM1, SET, TAC1, MLEC, DQX1, TPCN1, KAT2B, THADA, CXCR2, IAPP, ORC5, UGGT2, RSF1, DHCR24, CA5B, NBPF11, CSMD1, GAPVD1, RNF213, KIF16B, KCNG1, KLHDC9, PPME1, CSH1, PAGE2, HSD3B1, SMG1, OTUD4, REST, MPL, DPYS, RNASE7, SCHIP1, ANKRD12, TBC1D3, PALS1, PDS5B, KCNJ4, ILRUN, ANP32E, ZFC3H1, SNX5, OXR1, ARMC7, SYNCRIP, RGPD5, REXO4, MGMT, MGME1, EYA3, CCDC174, CRAT, TRIM63, HADHA, STX11, SORD, ING5, HOXB6, RAB11FIP1, RIN1, SDCCAG8, GNPTAB, RPS26, SNX24, SMARCC1, PRP4K, CASP6, LIAS, PPIB, GRPEL1, KCNE5, ITSN1, IRAK4, RSL1D1, NFE2L1, CCSAP, MUC13, MSH3, NUCKS1, TRAPPC2L, TPGS2, GPR65, KRTAP19-1, LCE1E, ROCK2, CCDC50, POLR1G, SCP2D1, NIPBL, EZR, PPFIBP1, CHRNA1, FGF1, DCAF7, TENT4B, KCNMA1, OSM, KY, MNMIP1, WDR82, TMEM86A, USP10, YPEL2, PHF6, SPOCD1
Column: cb200311s_si_002.xls-SL-A_Significant_Genes-Unnamed_2
Caption: cb200311s_si_002.xls

Paper: PMC3355658
